Source: Rummagene, which extracts columns of genes from supplementary tables. Genes are given as human symbols even where the study used another organism, and not in the table's order.

Genes (11): C12orf57 C3 C4A C5 C6 C7 NUCLEOLIN PLAC8 POLR3G POLR3H TBL1XR1
Column: Table_7.docx-0-Sample_ID
Caption: had differential repositioning patterns for SP100 to that of TGFB3 ( Table 1 , **Supplementary Table 7**)  Click here for additional data file

Paper: PMC6812139
